Paper: PMC11025867
Gene lists read by software from the paper's tables and supplementary files (Rummagene). Names were converted to human gene symbols, whatever the organism studied; row order is not kept.

Column: pone.0301995.s003.xlsx-S2_Table-S2_Table_Log-2_transformed_fold_change_Log2FC_values_of_these_18_DEGs
Genes (18): ABCA8, ACVR1C, ADH1B, AOC3, BTNL9, BUB1, CIDEC, DLGAP5, EXO1, GPAM, LIPE, MELK, NEK2, PRAME, SDC1, TMEM132C, TNXB, TPX2
